Source: Rummagene, which extracts columns of genes from supplementary tables. Genes are given as human symbols even where the study used another organism, and not in the table's order.

Genes (642): ABCF1, ABCF2, ACADM, ACADVL, ACAT2, ACOT7, ACSL3, ACSL4, ACTL6A, ACTR2, ADH5, ADSL, ADSS2, AHSA1, AIMP2, AIP, AK2, AKR1A1, AKR1B1, AKR1C1, AKR7A2, ALDH7A1, ALDH9A1, ALYREF, ANLN, ANP32B, ANXA1, ANXA11, ANXA3, ANXA4, ANXA5, ANXA7, AP1M1, AP2A1, AP2B1, AP2M1, APEX1, API5, APMAP, APOD, APRT, ARCN1, ARF4, ARF6, ARG1, ARHGAP1, ARHGDIA, ARHGDIB, ARL1, ARPC1A, ARPC1B, ARPC3, ARPC4, ARPC5, ASAH1, ATL3, ATP1B1, ATP1B3, ATP5PO, ATP6V1B2, ATP6V1C1, AZGP1, B2M, BAG2, BAX, BAZ1A, BCAP31, BLMH, BLVRA, BMS1, BRIX1, BSG, BTF3, BUB3, BYSL, BZW1, C19orf33, C1QBP, CACYBP, CALU, CANX, CAP2, CAPG, CAPN1, CAPN2, CAPNS1, CAPZA1, CAPZB, CARS1, CAT, CAV1, CBX1, CCDC86, CD151, CD44, CD47, CD63, CD9, CDC37, CDC42, CDSN, CEBPZ, CENPB, CFL1, CFL2, CHD4, CHMP1A, CHMP4B, CHORDC1, CIRBP, CKAP4, CLIC1, CLIC4, CLPTM1, CMPK1, CNDP2, CNN3, CNP, COPB1, COPG1, COPS5, CORO1B, COTL1, COX4I1, CPNE1, CPS1, CPSF7, CSNK1A1, CSNK2A1, CSNK2A2, CSNK2B, CSRP1, CSTA, CSTB, CTTN, CUL4B, CYB5R3, CYCS, DACT1, DCTN2, DDAH1, DDX27, DDX46, DDX47, DDX50, DDX54, DEK, DENR, DKC1, DLAT, DLST, DNAJA1, DNAJB1, DNAJB6, DNAJC8, DNAJC9, DPP3, DRG1, DSTN, DTYMK, DUT, DYNLL1, ECH1, EEF1B2, EEF1D, EFHD2, EGFR, EHD1, EHD4, EIF2B1, EIF2B4, EIF2S1, EIF2S2, EIF3E, EIF3F, EIF3G, EIF3H, EIF3J, EIF4B, EIF4G2, EIF5, EIF5A, EIF5B, EIF6, EMG1, EPHA2, ERP29, ETF1, ETFB, EXOSC10, EXOSC4, FABP5, FARSA, FARSB, FBL, FEN1, FERMT2, FH, FKBP3, FKBP8, FLG2, FLNC, FTSJ3, FUBP1, G6PD, GAR1, GATAD2A, GBE1, GET3, GFPT1, GGCT, GLO1, GLOD4, GLRX3, GLS, GMPS, GNAS, GNL3, GOT1, GPS1, GRB2, GRHPR, GSDMA, GSPT1, GSTO1, H1-0, H1-10, HADHB, HAL, HARS1, HDAC1, HDGF, HGS, HK2, HLA-B, HM13, HMGA1, HMGB1, HMGB2, HMGB3, HMGN1, HMGN2, HNRNPA0, HNRNPAB, HP1BP3, HPCAL1, HPRT1, HSD17B11, HSD17B12, HSPE1, IDH1, IDH3A, IFI16, IGF2BP2, IGF2R, IKBIP, IPO7, ITGA2, ITGA3, ITGA6, ITGB1, ITPR3, KEAP1, KHDRBS1, KIF2C, KPRP, KRI1, KRR1, KTN1, LAMP1, LAMP2, LAP3, LASP1, LBR, LCN1, LGALS1, LGALS3, LLPH, LRRC59, LTF, LUC7L2, LYAR, LYZ, MACF1, MAP1B, MAP1LC3B, MAP2K1, MAPK3, MAPRE1, MARCKS, MAT2A, MAT2B, MBOAT7, MDH1, METAP2, MMP1, MMS19, MOB1B, MPHOSPH10, MRTO4, MSH6, MT-CO2, MTA2, MYH6, MYL6, MYOF, NAA10, NAA15, NACA, NAGK, NAMPT, NANS, NAP1L1, NAP1L4, NAPA, NAPG, NARS1, NASP, NCCRP1, NCEH1, NHLRC2, NHP2, NIBAN2, NIP7, NKRF, NLE1, NMT1, NOC3L, NOL11, NOLC1, NOMO2, NOP14, NSF, NT5E, NUDC, NUDCD1, NUDT21, NUDT5, NUP43, NUP85, OGDHL, OLA1, OXSR1, PACSIN2, PAFAH1B1, PAK2, PARK7, PAWR, PC, PCMT1, PCYOX1, PDCD6IP, PDHB, PDLIM5, PEBP1, PES1, PGM1, PGRMC1, PGRMC2, PIGR, PIP, PKP1, PLIN3, PLRG1, PNP, PODXL, POF1B, POLR2E, PPA1, PPIF, PPM1G, PPP2CA, PRDX3, PRKAR1A, PRKAR2A, PRKCSH, PRMT5, PRPF31, PRPF40A, PRPF6, PRPS1, PSAT1, PSIP1, PSMA1, PSMA2, PSMA3, PSMA4, PSMA5, PSMA6, PSMA7, PSMB1, PSMB2, PSMB3, PSMB4, PSMB6, PSMB7, PSMC1, PSMC2, PSMC3, PSMC5, PSMC6, PSMD11, PSMD12, PSMD13, PSMD14, PSMD4, PSMD6, PSMD7, PSMD8, PSME1, PSME2, PSME3, PTCD3, PTGES3, PTPN1, PTPN11, PURA, PURB, RAB10, RAB11A, RAB14, RAB18, RAB1A, RAB1B, RAB21, RAB2A, RAB35, RAB5C, RAB6A, RAB7A, RAB8A, RAC1, RAE1, RALY, RANBP1, RAP1B, RBM3, RBM39, RBMS2, RBPJ, RCC1, RDH11, REEP5, RFC2, RFC4, RFC5, RGS10, RHEB, RHOA, RIF1, RNH1, RNPS1, RPA2, RPF2, RPL10, RPL11, RPL13A, RPL19, RPL21, RPL22, RPL24, RPL27, RPL27A, RPL29, RPL30, RPL31, RPL32, RPL34, RPL35, RPL36, RPL37A, RPL38, RPL7L1, RPS10, RPS12, RPS21, RPS23, RPS25, RPS27, RPS28, RRAS2, RRM2, RRP12, RRP9, RRS1, RSL1D1, RTN3, RTN4, S100A10, S100A11, S100A4, S100A6, S100A8, SAE1, SAP18, SAR1A, SARNP, SBDS, SBSN, SCP2, SCRN1, SDCBP, SEC13, SEC22B, SEC31A, SEC61A1, SEPTIN11, SEPTIN7, SEPTIN9, SERPINA12, SERPINB1, SERPINB6, SERPINH1, SET, SF3A1, SF3A2, SF3A3, SFN, SFXN3, SH3GL1, SLC16A3, SLC1A5, SLC25A24, SLC2A1, SLC3A2, SLC7A5, SNRNP40, SNRNP70, SNRPA, SNRPA1, SNRPB, SNRPB2, SNRPD1, SNRPD2, SNRPD3, SNRPE, SNW1, SOD1, SON, SORD, SQSTM1, SRM, SRP14, SRP54, SRP72, SRRT, SRSF2, SRSF3, SRSF6, SSB, SSBP1, ST13, STIP1, STMN1, STOML2, STT3A, STT3B, SUB1, SUCLG2, SUGT1, SUMO2, SWAP70, SYNGR2, TAGLN2, TALDO1, TARDBP, TBCA, TBCB, TBCD, TCOF1, TECR, TFAM, TFRC, TGM1, TGM2, TGM3, TIAL1, TIMM44, TM9SF3, TMA7, TMED10, TMEM109, TMEM33, TMEM43, TMX1, TNPO1, TOMM34, TOMM40, TPM3, TPM4, TPT1, TPX2, TRA2A, TRA2B, TRIM25, TUBB3, TWF1, TWF2, TXN, TXNDC17, TXNDC5, TXNRD1, TYMS, U2AF2, UAP1, UBA2, UBE2D3, UBE2K, UBE2L3, UBE2M, UBE2N, UBLCP1, UBTF, UBXN1, UGDH, UGP2, UNC45A, UQCRC2, USO1, USP14, USP5, UTP15, UTP18, UTP20, VAPA, VASP, VAT1, VDAC3, VRK1, WARS1, WDR1, WDR12, WDR43, WDR46, YARS1, YWHAG, YWHAH, YWHAQ, YY1, ZG16B, ZNF326, ZYX
Column: NIHMS1667201-supplement-1667201_Supp_Tab1-8.xls-Table3-Unnamed_1
Caption: highly enriched compared to the closely-related but weakly bone metastatic subline M1L1 (Fig. 1a, **Supplementary Table 1**)  Supplementary Table 1. Hallmark gene sets from the Broad GSEA database enriched in genes upregulated in M1a cells vs parent Sum159 or the lung metastatic derivative M1L1.Supplementary Table 2. List of Dact1 mutants generated for experiments in Figure 3 and Figure 4. Mutants were made in the Dact1-TdTomato c-terminal fusion backbone.Supplementary Table 3. Mass spectrometry data of proteins found in Dact1 biomolecular condensates ranked by abundance in each Wnt3a or control condition.Supplementary Table 4. GO-analysis of proteins found in Dact1 biomolecular condensates ranked by abundance in each Wnt3a or control condition.Supplementary Table 5. Patient survival curves for organ-site specific metastasis using median Dact1 expression level to separate patients into high and low expression. Data derived from the EMC-MSK dataset.Supplementary Table 6. Oligonucleotide sequences used in the study.Supplementary Table 7. Antibodies used in this study with accompanying dilution and application notes.Supplementary Table 8. Key characteristics of cell lines used in this study

Paper: PMC7970447
